Paper: PMC4686014
Source: Rummagene, which extracts columns of genes from supplementary tables. Genes are given as human symbols even where the study used another organism, and not in the table's order.

Column: pone.0144037.s002.xls-Sheet1-medaka; pone.0144037.s002.xls-Sheet1-stickleback
Caption: the teleosts and representative higher organisms, we collected a total of 116 FZD genes (**S1 Table**)  The Ensemble accession numbers of nine species used in this manuscript.(XLS)  Click here for additional data file
Genes (9): FZD8, FZD2, FZD4, FZD1, FZD7, FZD9, FZD5, FZD6, FZD10

Column: pone.0144037.s002.xls-Sheet1-spotted_gar; pone.0144037.s002.xls-Sheet1-coelacanth; pone.0144037.s002.xls-Sheet1-claw_frog; pone.0144037.s002.xls-Sheet1-chicken; pone.0144037.s002.xls-Sheet1-mouse; and 1 more
Genes (10): FZD7, FZD4, FZD3, FZD10, FZD2, FZD6, FZD8, FZD9, FZD5, FZD1

Column: pone.0144037.s002.xls-Sheet1-Ensemble_Accession_Number_8
Genes (7): FZD2, FZD10, FZD6, FZD8, FZD9, FZD4, FZD3
